Paper: PMC7600037
Source: Rummagene, which extracts columns of genes from supplementary tables. Genes are given as human symbols even where the study used another organism, and not in the table's order.

Column: cells-09-02235.nxml--Unnamed_0; cells-09-02235.nxml--Gene
Caption: as well as in PNPLA2, which is involved in energy homeostasis (Figure 3B and **Table 3**)  Differential genomic expression in SAT versus the visceral adipose tissue (VAT) of patients with obesity with different number of CVRFsOB-nDMN = 17AGERANGPT1ANGPT2CAPGCD34CD68COL18A1DLL4ENGIFI30NOTCH3PECAM1PGFPLIN2PNPLA2PTX3SERPINF1SPP1TEKTNCVEGFA
Genes (21): PGF, AGER, PTX3, CD34, TNC, PNPLA2, ANGPT2, ENG, NOTCH3, TEK, SPP1, PECAM1, VEGFA, CD68, DLL4, PLIN2, ANGPT1, COL18A1, CAPG, IFI30, SERPINF1
